Paper: PMC8944747
Gene lists read by software from the paper's tables and supplementary files (Rummagene). Names were converted to human gene symbols, whatever the organism studied; row order is not kept.

Column: pnas.2111405119.sd08.xlsx-Triplication-Gene_Symbol
Genes (2088): GOLGA4, THRA, TM7SF2, CCNG1, UEVLD, GM2A, BMP8B, GNPTAB, ERCC4, MAMLD1, AP4S1, GRID2, EIF1AY, MAP3K11, INTS1, NPIPA1, AP1S1, WDFY1, ZNF746, RPS6KA1, LAPTM4A, KLRG1, ZFYVE28, MOV10, CFAP44, GTF2H2C_2, TSPAN15, CHGB, CLEC4D, RNASET2, ATG16L1, SPATA18, EIF2D, MRPL10, TRNT1, KLHL5, STK11IP, PDE3B, PTPN11, ZNF76, SMIM12, BCAR1, LEPROTL1, ZNF740, VPS37A, IFT52, FAM25C, MCAT, SUPT5H, PLCL2, HSP90AB1, ARL10, COASY, CAMLG, RLN2, ZFR, MAGED4, SMIM7, PLXDC1, RPL37A, PRPF40B, PCBP2, KCNA3, GYG2, RAB7B, RNF40, ANKS6, PRAMEF9, CBLB, NALF1, PRDM1, EPHB1, PAK3, DOCK10, CTSD, TMEM108, SNAP91, FARSA, ACP6, MAT2A, CDH10, UBE2D1, ZNF135, PANX1, ABHD17B, BCAN, TBC1D13, VTCN1, DPF3, FN3KRP, EGLN3, EIF2AK4, TTYH1, TNF, SULT1A1, DOCK4, RASA4, CYB5R3, RBPJ, MXD1, PPP1CA, SDAD1, RPL41, SPACA5B, PHRF1, STEEP1, NUP188, SERTAD2, PARP14, PCBP4, MIDN, HDAC11, SLC25A43, EPS8, ESRP1, SKIL, DISP2, CCDC190, BTD, ENTPD1, RPL23, GRIN2B, RGP1, SYNJ1, PARD6G, PKIB, VPS33A, PTP4A3, GPHN, NFATC4, EHD1, STK3, WDR5B, MPDU1, LARP1B, ATF4, POC1B, MAPK9, KCNN1, NDUFAF5, ANKRD54, KBTBD8, MSH5, GJB5, KAT2B, SIRT2, ARNT2, CD99L2, APPBP2, PCDH11Y, FOXN2, CHORDC1, SOSTDC1, SHPK, DYRK2, GABRA1, RBM8A, RFWD3, BAGE, USP24, HINT3, PBX1, ZNF469, MAN2B1, DCTN4, HEATR5A, NAP1L5, OBSL1, PPP2R1B, KLHDC2, CCDC57, KPTN, LCORL, SPMIP4, VRK3, ZNF473, ZNF488, BPIFB6, TM7SF3, AREL1, RPS3, FAM174B, GALNTL6, NMS, EIF3H, SLC22A23, CCDC169-SOHLH2, INO80D, TIGD2, ZFYVE19, EIF3E, GIPC2, TECR, ATG14, FAM13C, EIF3M, C1orf159, SSR3, FBXO27, CDH20, PSMB5, AIM2, LDHAL6B, IZUMO4, TOP3B, XPO1, THOC3, ELOVL3, BACE1, ABCF2, LYRM1, ZNF621, TMEM63B, ZCCHC24, EPB41L1, REPS1, ZNF280C, TAF1D, LPIN1, TTC3, AMER2, SLC26A6, FBL, ZFYVE16, CAMKMT, AMOTL2, DNAJC4, KRABD5, RPL38, EMX2, RPL35, TM9SF3, METTL22, SERPINB6, UBE3B, TOP3A, NMRK1, ARHGAP33, GOLGA8T, CDK18, PABPC3, ADAM15, GLCE, LRRTM1, KLHL10, TXN, NAPEPLD, SCAP, GPR158, C1orf56, ATP7A, GLIPR1L1, KLHL11, SENP8, RAB39B, GPHRA, RWDD2B, SYP, CTNNB1, DPM2, CCNB1IP1, LRIG3, PLA2G4C, ZBTB40, ZNF248, F2R, AKR7A2, EPHA4, M6PR, RFESD, OR4F3, ADAMTS4, PSAT1, DDR1, PLCH2, PADI2, CRABP1, MRPL42, COX7A2L, E2F4, DNAJC7, ZNF610, MICAL3, VCAN, SET, GYS1, TFCP2, NFIL3, ZFAND4, UBL3, ATP6V1A, ADAM22, GIPC1, NLGN4Y, TSEN2, CAMSAP2, FMNL3, CTDNEP1, RPL13, SPIDR, PTK7, ADAMTS13, TNS3, ING2, BAGE5, HDAC8, ZNF24, GABPA, RPL6, WDR44, LOC389831, RBM11, PDGFC, APCDD1, VASH2, OR52E4, RPL35A, KLRC2, MSI2, GUCD1, PITPNA, IDI1, EPB41L4A, CEP295NL, SKIC2, SPSB1, GPR17, PNPT1, ELL2, DCAF7, OXNAD1, BOD1L1, SAMD12, ZNF236, PORCN, ZNF608, QSER1, FTO, CYLD, TMEM150B, CEBPZOS, CDC25B, PCDH8, TTC39B, PANK4, SRPRB, NR1D2, NOS3, PTEN, ZNF568, PLD1, SEZ6L2, NUS1, ZNF565, S100B, ANKRD7, CRBN, UBE2K, KRI1, NOMO2, CRCP, LHX2, AGTR1, C6orf136, LCLAT1, ZBTB18, MARCKSL1, RRP1, NDUFA10, TSC22D2, RPL5, PAM, KIF4B, SHROOM4, TMEM222, YIPF1, MIEF1, AGA, PTK2, TRERF1, PARP6, CSNK2A3, ANAPC2, ZNF558, AK4, GPM6A, TNS2, ATF6, SLC35F1, SLC16A1, DDX49, HARBI1, AGTPBP1, ZNF606, ARHGEF18, DCTN5, LGI3, SLC39A9, SEMA4C, PDGFRA, SIRAL2, CFAP61, BCAS1, PGD, NPR2, PCDH11X, TNIK, AOAH, MYO1B, SMAD9, USP17L22, PLEKHA1, PAX8, THEMIS2, GID8, PAK1, ATP6V0E2, HSF5, KCNIP3, TCFL5, HCN1, TMEM161A, SH2D3C, P3H1, MID1IP1, SLC22A17, AP3M1, PANK2, TIAL1, TFPI2, RMND1, ATG2A, DOCK6, ANO10, WDR27, CLCN3, EXOSC3, IDH1, IFT27, PIBF1, SPATA7, KIAA0319L, LRRC58, PAQR6, LYST, CEP44, RAP2A, FSCB, EIF2AK2, POLR3E, SLC38A12, ST6GALNAC3, RARS2, CIRBP, TMEM212, THBS2, APOM, AP5S1, OR4X1, TFEC, NUP88, TERF2IP, EHD3, OR2AG1, DNAJB5, TADA1, NIT2, APBA2, KANTR, CD2AP, NTAN1, ANKRD17, EP400, VSIG4, ZSCAN29, REPIN1, FFAR4, ZNF605, CCDC116, DAZ4, RAB4B, PCYOX1, GPS1, DNAJC6, TMTC1, PRMT7, DNAJB1, TSPAN10, MTHFD2L, CDK5RAP1, MMP8, MFAP3L, MICU1, BTG3, KLHL15, ARHGEF12, SLC18B1, SYNDIG1, MED27, ALG8, QTMAN, CLCC1, SNTB2, XPNPEP3, ZNF749, SRPK1, MOCS2, PTCD1, COPZ1, ALDH7A1, TBX2, CHD4, RBMX2, MBNL1, MRPS26, SERPINB9, DCBLD1, TRAPPC4, SPIRE2, TJAP1, ATCAY, FLCN, HNRNPUL2, DPYSL2, ATP6V0B, FAM171A1, RAB33B, DAPK3, NKIRAS1, SLC25A24, THBS1, MRPL4, SFXN5, DLX1, RNF41, FAM110C, POC5, DLG2, GLIPR2, SLITRK3, EPS15L1, FCGR2A, SCUBE1, PHC1, PLEKHB2, ANAPC13, SLC22A15, HOXA2, ELMO1, SEC13, TAF4B, ATP6V1G2, KCNK1, SFPQ, TANC2, SLC25A6, GAL3ST1, KPNA6, BRF2, SLC23A2, SOHLH2, LRP1, SURF1, KLHL42, ZEB2, FKBP15, ATG2B, RPS4X, CDH8, ERMP1, DHX57, P4HB, RPL15, MED6, NDUFAF1, POLR3C, CAMK4, EXD2, SLC37A4, SLC35E3, MPHOSPH6, PLPPR3, SURF4, ITPKC, ZMPSTE24, ZNF672, RPLP2, CSNK2A2, THBS3, RAP2C, ZMYND8, RRP12, LACTB, ZNF790, CHCHD10, GKAP1, KLHL23, RAB18, SMC6, KRTAP3-3, DSEL, TTBK1, ZP2, NT5DC2, SLFN13, ARF1, SUSD1, MPZL1, INSM1, ORMDL2, ZNF671, DNAJC11, RHPN1, SLC38A3, MAG, WWTR1, SLC9A9, TOM1L2, HYOU1, TIMMDC1, VWA1, NPIPA7, HEBP2, SMIM13, CMBL, MTUS1, EHD4, PHACTR3, TACC1, AQP10, NPIPA8, ZNF326, MOB3A, ONECUT2, CORO7, PABPC5, RAB22A, CRELD1, CARD16, CASD1, DDAH1, SMOC1, TBCEL, NPIPA5, TRAF5, TMEFF2, BEND6, CECR2, KDM5D, FOXG1, FA2H, ANKRD12, ADM5, CRIPT, PHTF2, ERAP1, POF1B, RPL10A, PSD3, NISCH, TCHP, RPL18, PDGFA, RSPRY1, KANK1, TMBIM6, TMEM87A, BRD7, DNAH10, PRKACA, NUP210, HAPLN2, RNF146, MTA2, LYRM2, CEP104, MALT1, GRIK2, SRD5A1, TLK1, FOXD4L3, CADM4, SUN1, SNAP25, WWC1, SLC23A1, FYN, ZCCHC7, HBEGF, SLC6A16, CHN2, TIGAR, GOLGA8R, ASTN1, PCDH7, STRIP1, RIMOC1, PLCXD1, SCFD2, APMAP, CUL4B, PPRC1, DHRS13, TRIM59, HSPB1, DDX50, ABCC5, MAGI1, MILR1, PGBD1, GLI3, ACTR1A, DPP3, CHD2, ANKRD40, CLCN4, RGPD4, ARMCX3, LRRC8B, CC2D1A, KIAA0930, MDK, SLC30A10, APLF, SERINC3, JAM2, G6PD, RAB14, CADM1, NSUN3, RGPD3, DNAJA3, HMOX2, DNM2, GPR137, CILP, WWC2, CENATAC, IRF2BP2, CCDC8, PDE4B, MTMR9, GPD1L, BNIP1, SMARCC2, C12orf75, PNMA2, LTA4H, RPL7A, TGIF1, RNF44, SPTLC1, DAG1, STRN, LRRC8C, MCCC2, CTTN, SPRING1, HTATIP2, PLP1, MARCKS, OR4D9, PRDX5, CPSF7, HMBS, TNK2, RASA4B, NR2C2AP, DCUN1D5, SHC4, RPS6KL1, TMEM41A, CHMP1A, RSRP1, BACH2, ACTR8, SOD3, MCAM, ELOVL6, ADRM1, NCDN, AIFM1, FUT4, CYP7A1, NDRG3, ZNF141, PIP5K1C, PPIP5K2, CYP2A6, MYRFL, AGBL2, DLX5, SYT11, PTGR3, MERTK, DPH1, TMEM169, ZNF571, NAPA, EMC10, ZC3H14, SGK1, ID4, CHURC1-FNTB, TCF7L2, FMN1, NSG1, RABEP1, ZBED5, MTA1, USP54, POMT1, ZNF615, PSMC4, RBM19, MAP4K4, DIS3L2, KDM6B, ASIC1, CIZ1, ABHD6, PIWIL3, CMTM3, LAMB3, ZNF611, NEK7, RAC1, ZNF596, DOCK9, ZNF480, CELF1, GGCX, SLC16A10, YBX3, HLA-DOB, RAPGEF6, EPDR1, RCBTB1, EEIG1, PHKA1, THTPA, UBE2G1, ATP6AP1, HIPK2, SLC6A1, KRABD4, PCDHB13, NBN, SLC19A2, PRELID3A, SATB1, TMEM177, EML2, TNFRSF21, TMCC3, DST, GOLGA6L9, EPHX1, CYB5B, PSEN1, POLR3B, KIR2DS5, IMPDH1, DRAM1, PGA4, MAN2B2, NDE1, CEP97, PLPPR2, SNX24, EDN2, VPS35, LARP7, MASP1, SMAD5, SRPK2, ZDHHC11, SLC25A44, NR2E3, RHBDL3, FPGS, DENND3, POLR1A, ATRN, ITGB2, FLNA, TMEM70, ZNF35, WDR20, RUNDC3A, LRRTM4, GOLT1B, GGA1, ABCA8, THOC5, C17orf75, DHX15, PDPK1, OR5K4, ZNF772, KLHL18, IFI6, ACACB, APBB2, B3GNT5, OSBPL1A, ENPP6, ZNF257, LMO1, REM2, BEND4, SLC4A3, SAMM50, PCSK7, OR51M1, PCDH1, CNTN1, TTC32, ELF4, ADNP, SF1, AEBP2, SPCS3, KRTAP15-1, PACSIN2, GLTP, KNOP1, KLHL32, TEX261, UTP20, PRICKLE1, EFNB2, PBDC1, KCNK12, NPIPA3, SLC68A1, RNF152, CCL22, CDIN1, FOLR3, THAP10, CSGALNACT1, KLK1, ZNF146, GRN, IGSF11, MRPS9, ISOC2, MAPKAP1, TMEM127, FAM13A, DEFB105B, ATXN2L, EEIG2, FRMD4B, NSUN4, ASXL2, PDK2, RPS4Y2, SGK2, FRMD5, RPL11, MAP3K9, UBE2Z, TMEM115, POLR3H, ZKSCAN7, TDRKH, PCYT1B, WDR77, PLAC8, TRIM25, SEL1L, DNER, EIF3C, LMBRD2, RNFT2, SIGMAR1, FAM153A, SLC2A4RG, KLHDC9, BRK1, SNTG2, ARHGEF10, SSR1, ATIC, ZNRF1, UST, NOG, USP40, SLC48A1, PTPRS, ACSL6, TMED8, CDYL, ST6GALNAC6, C17orf100, FMNL2, CILK1, SBK2, ECEL1, ADAMTS5, USP27X, RAB34, STX17, SH2D1B, BZW1, COX10, RASAL2, ERLIN2, AGFG1, SCAMP1, MMP17, RPL18A, SLC6A11, SNX29, HNF1A, SUMO2, EVC2, AGO3, NACA2, ATXN1L, GNA12, TAAR9, ERCC5, RELA, ETNPPL, DGCR2, EVI5, SEMA3F, STK24, FBXO15, SOCS6, STYXL1, GTF2H1, EDAR, FGF2, MYCL, RCN1, TCEAL3, DLG1, TBC1D2B, FARP1, MMACHC, ADCK1, ACSM3, ZC3H8, PELI2, MTG2, METTL23, DYNC2H1, CEP63, CCDC149, ANKRD44, CASK, TFRC, ANKRD39, SH2D1A, ADAP1, DIP2B, MPRIP, DENND1B, BOD1, MTMR2, TES, TUBA8, SMS, UTY, SGSH, ARAF, NMT2, SLMAP, ALG1, SLC26A7, RPL9, XPNPEP1, CDC42SE1, SLC22A25, RPS24, NRCAM, PABPC1L, NEU3, TPCN2, MIER3, TMEM185A, ZFYVE26, ZNG1F, OSBPL9, PRKAA1, AFG2B, PUDP, ZNF529, PSME4, RPL17-C18orf32, BEX5, SETD9, RDH11, KANSL2, SYNGR2, SMYD4, SCMH1, SLC35D4, TSPAN31, LYNX1, B4GALNT3, DEPDC5, TBC1D20, POGZ, VLDLR, LSAMP, TMEM192, MEX3C, ZNF419, SLX1A, PLOD3, CHRNA4, GARIN2, DLL3, ABHD16A, DYRK1B, BROX, DPY19L2, SCAF8, BCAS3, APPL1, CDADC1, DUSP3, SPATC1L, RPS14, ZNG1A, MBD3L5, SERP1, UCP2, ZNF347, SPNS2, IFI44, GDAP1L1, CCDC112, NT5E, MCM9, ZNF705A, IKZF2, FNIP2, RNF144A, RSL24D1, KIFAP3, FAM131B, DEK, SLC6A9, HMGCS2, PLP2, TMEM170A, RRN3, ORC4, OPHN1, REEP5, NR2F2, ACADL, SLC35D2, CALCRL, SFXN1, DIXDC1, THUMPD2, ZNF234, MLXIP, LINS1, CTC1, ZNF276, TVP23B, RPS13, TMEM41B, ITPRIPL1, DLD, CEP95, RNF141, SETMAR, NR2C1, GNG12, FZD5, C12orf56, MLH1, CDK12, ADAT1, ZNF528, RNFT1, POR, HHAT, ZDHHC11B, FGFR2, SAG, KLHL22, ERMAP, ARPC5, UGGT1, DAP3, NPLOC4, RANBP2, SH3PXD2A, ORC5, INPP5D, SGTA, RIPPLY1, RAP1GAP2, UPF3B, RPL30, ATP6V1B2, ZKSCAN3, PPFIBP2, TMEM135, CDK14, NYNRIN, NADK2, CLNS1A, DDX3X, SYCN, GATC, MRPS14, GOLGA8O, POGK, ZSWIM6, TMEM186, GRWD1, SRSF1, MSL3, GNAI1, DDX3Y, RUBCN, GOLGA6L6, TCAIM, BMPER, SH3D19, APH1B, IAH1, BORCS5, BDH2, MED29, CUTC, ATP1A3, SCD5, CTBP2, HSBP1, KLC1, FBXW5, C11orf71, AMHR2, EFHB, CNPPD1, LPCAT4, RNF149, THADA, SORD, CHRFAM7A, CIMIP2B, IPO7, SNX1, FLVCR1, NIM1K, ZFP14, UPF1, OSBP2, TMEM216, N4BP2L2, ALK, STX12, GABBR2, CLCN7, TFDP2, AAK1, NFE2L2, SYDE1, ZNF682, ECD, KDM4A, GOLIM4, CABYR, IL33R, TRMT1L, HSP90AA1, TMED1, MUC7, USP36, LPIN2, SEC61A2, ZNF493, DDI2, GCLC, RAI14, ZNF599, DIO3, MLLT3, FBXL14, GLYR1, KMO, AASDHPPT, INPP5A, CCNJL, CTNS, G6PC3, CD46, PNPLA6, DLGAP1, ZBTB25, DNM3, MGAT4A, CCDC159, CCDC152, PLK2, LGMN, TXNRD3, SPATA9, ZBTB10, ACP2, CBLL1, IMPDH2, SCGB1C2, SNRNP27, HYPK, MARVELD1, SF3B1, C1QB, AK3, SLC36A2, ZDHHC3, PIM3, TBC1D1, ZNF346, ADD3, CTTNBP2, CTSA, NAV3, SMO, RPL7, ZNF71, IL17RA, RTKN, SLC7A1, RFTN1, ABHD4, GPATCH11, RNF20, USP17L17, CPEB2, CD22, R3HCC1, LAMA5, RAB7A, SPATA2, PSMC2, SLC25A19, AGPS, TRMT10C, PIM1, PCDH12, SUOX, ATP11A, NDUFS7, FUCA2, BORCS8, CDH11, SLC45A3, ELMOD3, UBR5, RPS21, DNAAF6, APOL1, CNTN6, RAD17, GAPVD1, OR4L1, SLC12A2, FASTKD3, SMURF1, CDC42SE2, MSI1, SLC1A1, RASGEF1B, PCP4, NIPSNAP3A, CLTC, DHCR7, CEP72, LRRN3, SFXN3, PLCL1, TEAD2, L3MBTL1, FRMD4A, PIK3IP1, CDH7, SLC4A11, CANX, OLIG2, RPL17, AZGP1, PRKX, DTYMK, GMPS, PPIL3, C20orf144, NPIPB6, RPS20, EIF3F, PCYT1A, PRKAR1B, ZNF490, GRIA3, EGF, GLUD2, MTG1, COA5, DENND4A, MVK, OR6F1, FIBIN, GAB2, B4GALT3, PLEKHA6, MAP7D3, USP34, DRC8, TMX2, ENPP1, RUSF1, ZNF773, ZCCHC17, STAM, PAFAH1B1, SDHC, SLC19A3, KDM4C, CCNK, OCLN, EIF4E3, RELT, LRP6, APLP1, RAVER2, LSS, PPP1R16B, RNH1, LCP2, RIC3, AEN, ZNF280B, ZMYM2, ZNF850, PRKD2, ATL1, RPS15, RPL39, C6orf89, CHIC1, GNG7, ZFY, FKBP1B, TNR, KAT2A, SAMD3, KCNJ10, PARD3, TTLL11, GORASP1, NUAK2, CASP7, IGFBP3, TOP1MT, ACSL3, OPCML, APEX2, GPR12, PAPSS1, FZD8, RALGAPB, FNTA, FSD1, KIAA0513, DNAJC22, DDX55, RNF34, CYYR1, CHN1, NAV2, SIPA1L2, MIXL1, KRTDAP, PMAIP1, OCIAD2, HSFY2, CADM2, AMZ2, IL1RAPL1, EVI2A, VMP1, COX18, CSRP1, EHD2, TLN2, FHDC1, DSTYK, EIF2B3, ANKRD66, ASPG, EXT1, ADAM17, STXBP3, MCM3AP, MCOLN1, ANKRD46, HIP1R, RNPS1, PGRMC2, BMP8A, MANEA, BTF3, ETNK1, ZNF506, CERCAM, UNK, NOCT, REEP3, NLGN3, TAL2, CSRNP1, WLS, GJE1, SLC8A2, LETM1, MAPKAPK2, ARSB, FAM216A, ACOT8, WWP1, SEMA4D, SUCLG1, NNT, TCP11L1, CCR8, DGKA, MGAT4C, RPS25, SUFU, COPS7A, EEA1, SYVN1, WDR6, NCAM2, ZNF655, VPS50, DNAJC14, PPIB, CRK, RNF14, DBNL, SLC44A1, AMPD2, SEBOX, ERRFI1, YPEL2, FAM53B, PCK1, TIPARP, CNEP1R1, YRDC, IMPA1, DLX4, WASF1, SLC25A25, OR2V1, E2F5, GOLGA8J, ALDH18A1, FCRL3, RPS15A, FAM234A, SCARB1, TMEM63A, ATRNL1, NYAP2, RPS4Y1, ATP1B1, MTMR10, R3HDM4, ZNF81, EVI5L, IGF1R, SLC27A3, C7orf25, SNRPN, PPT1, CA8, LHFPL2, CRYAA, PLAT, TRMT5, ERGIC2, TBC1D7, CCDC25, SH2B3, SOX10, ZNF738, RPL21, TXLNA, SGCD, CARF, FBXO32, FHOD3, ARMCX5-GPRASP2, CSTF2T, ERBB3, OFD1, TMEM175, IRAK4, FHIP2B, C10orf90, OGFRL1, MYO9A, SLC35A1, KMT2A, ZDHHC9, SNX27, NFATC2, PLA2G4A, TMEM14A, STX4, ADAT2, RPL26, LLGL1, XKR7, KIF1C, TF, PAQR4, ZNF674, SCG5, MTMR7, IDH3A, ELF1, PSMB4, ELOF1, EIF5A, ZFYVE27, ZKSCAN1, POLR2D, ANAPC16, AP2B1, PLLP, TTF1, CALML4, RNF216, HLA-A, KCNJ16, ZNF813, ITGAM, NXPE3, TRMT112, UBE3C, SLC12A7, TTC39C, DHX38, SLC27A4, EPB42, SLC10A7, DAZ2, PCYOX1L, ATP1A4, ACACA, EFCAB13, OR10T2, PHF20L1, BLOC1S3, PEPD, NEO1, ACTR3B, NELFA, TIMM22, CNDP2, TECPR2, SFT2D2, ARHGAP1, STARD3, SLC2A6, RPL13A, PDIA5, DDX60L, ZNF275, CNTROB, SOWAHC, MTFR1L, ZSCAN1, TRUB2, PDCD6IP, FZD2, PLCB1, AFAP1L2, DNMT3B, RARA, JMJD7, ZNF365, SPNS1, CCT6A, OTUD1, PEX1, PCGF6, SLC1A5, NLGN4X, JAG1, LMTK1, PRKCZ, CHST3, ATP11C, MPHOSPH10, CPTP, WDR48, SORCS3, SLK, OR7D2, FDXR, HS3ST5, PRDM16, ANKRD36B, SCAND3, SGIP1, URAD, KCTD6, PHYHIPL, DHX33, RHOB, ASXL1, RHOA, ZBTB1, RAPGEF1, RASSF2, BAAT, SLC35A5, TTC12, NKIRAS2, RPSA, MPP2, MAPRE2, PLEKHG1, TMOD2, ANXA10, ITPR2, GATM, KCNS3, TTLL9, ERLEC1, PPM1K, GPI, CAMKV, MIDEAS, SLC43A2, HERC1, BPNT2, RAB8A, COL22A1, RPL22, LIMS1, EARS2, HPS5, SLC31A2, SLC39A8, OSBPL8, ANKRD11, ACTR3C, TM9SF1, LIMA1, UGT8, TRIM33, CYB5D2, MYRF, CAB39L, RNF122, MBNL3, AP2A2, MAP1LC3B, BCDIN3D, DCAF5, ASL, PEX11B, IFT80, DDC, KRTAP4-9, PTPRE, BST2, USP9Y, NXPE2, NPIPA2, RANBP9, NUP50, ARHGAP35, GOLGA5, PIP4K2B, CHM, MYH9, SIPA1L3, CSRP2, ZNF808, RAD51C, ACTB, PLEKHB1, BLOC1S6, ZSCAN26, VPS41, SATB2, OR4C6, NADSYN1, FAM32A, RPL24, PHAF1, SYF2, SPOCK1, SNX13, MFSD1, ADO, ASCC2, LPAR4, GNB1, BRD8, MBD3L4, ZNF664, DACH1, HSF2, SLC2A13, SREK1, PLPP1, GULP1, IPO13, FBXO11, TAS2R42, SOCS7, PTPN4, ELFN2, ADCY5, OR56B2, SPTLC2, PRNP, PTGDS, ERMARD, TTI2, ZNF334, CPM, SPHK2, LETMD1, TRAK1, THSD1, ASCC3, STAT2, ATP6V0A2, SLAIN2, ASB1, FAT1, PPM1B, NDUFS1, CFAP58, NCKAP5, NFASC, PTDSS1, LRRC8D, RPH3A, MTHFR, NPL, ZDHHC15, CHST8, RCN2, ESD, NF1, AKAP7, OTUD7B, DRAM2, EFEMP2, MCL1, ODF4, ATP13A3, SGCZ, ANKS1B, AGK, PIGM, USP2, FAM114A2, SCAMP2, SSH2, ITSN2, SNAP47, PNPO, CLDN11, ZNF311, PLEKHG5, GBF1, APEH, CHD1, ANKH, PLXNB3, MRPL51, PPT2, ABHD12, PLBD2, TAOK3, POMK, HSPA8, OMA1, TRMT13, FOXJ3, GFM2, GTF2A1L, CCNL1, TIMM23, KLHL21, CREG1, UBE2D3, CHRNB2, RNF126, PPID, CXCR2, ARB2A, DAZ3, OR13C8, CLIC1, GALNT13, GDPGP1, COQ9, RUVBL1, SCML2, GALNT8, SDC3, INTS4, RPP25, JADE3, GOLGA6L4, TFB2M, F2RL1, EEFSEC, SMNDC1, RNF4, NPIPB15, KLHL30, SETD3, PKP4, LCN10, WDR31, FNIP1, ELOVL1, CNP, RPS17, TBC1D23, FBXW11, ZC3H7B, SEC23B, GCFC2, PBX4, HDLBP, NBPF14, SLITRK1, GNB4, EFNA5, FNTB, PROSER1, TPPP, TUBB4A, HSP90B1, ATP6V1D, DGCR8, GPD1, EXOC2, NIN, IFNGR2, BTRC, MKRN3, SAR1B, CHST11, BCKDHA, TMEM151A, MAP2K1, CLDN12, INVS, AMPD3, C16orf82, KIDINS220, MPV17L2, KCNJ9, UGDH, MAP3K13, STAMBP, ISCA1, SUSD5, SIK3, MPP3, RPS16, OR52I1, OR9Q1, PIGY, CPT2, SULT1A4, MRPS11, LTBP4, FAM9A, KCNMB4, RINL, POPDC2, ZNF677, PARD6B, NEK6, HVCN1, ARMCX1, DZIP1L, MCU, PELI1, NCOA7, TESK2, MAGED4B, MBP, NOMO1, FSCN1, WIPF3, PHF1, SUMF2, ANKRD33, GALNT16, GALC, OR1C1, ACER2, ATN1, ZNF622, FADS1, MAP4K5, MOG, IGBP1, B3GALNT1, RAB3IP, PSMG4, DUSP7, ABCA2, GOLGA8N, NAP1L1, LMO4, VWDE, ZFP90, RAB11B, SIK2, ZNF546, MAPK8IP1, ERF, RPS6KA4, L3HYPDH, DNAH14, ZNF136, CNKSR1, NAIP, COQ10A, ISYNA1, TCERG1, NPIPB9, RASGRP1, MAPRE3, CMTM7, FBXW8, TSPAN6, TOMM40L, FAHD1, RICTOR, FBXO36, MAML3, TMEM184B, RNF208, POGLUT1, PSMD11, CCSER2, AGGF1, CLDND1, HOMEZ, TRAPPC2L, ZNF124, ZNF582, PPP2R3B, PTPRO, RPS3A, XRCC5, WNT4, OSER1, ZNF41, CPD, PCDHA9, MED15, RWDD2A, PCDH10, DPP8, ZNF507, ZNF260, PCDH9
